Gene lists read by software from the paper's tables and supplementary files (Rummagene). Names were converted to human gene symbols, whatever the organism studied; row order is not kept.

Genes (28): ARB2A, ARID1A, AVEN, CEP120, DPP6, GINS4, GZF1, IDH2, JAK2, KCND2, LMAN2, MDFIC, MLLT3, MME, MPDZ, NFIB, RHEB, RORA, RYR3, SLC1A1, SMARCA2, SNURF, SPATA6L, SPTAN1, TCF12, TMCC1, WRN, ZBTB37
Column: mmc5.xls-Chromothripsis_fusion_genes_txt-Unnamed_10
Caption: of other known cancer genes were affected by rearrangements across the samples described here (**Table S5**)  Table S5. Fusion Genes and Known Cancer Genes with Breaks among Chromothripsis Rearrangements, Related to Figure 7Known cancer genes are colored according to their mechanism of action. Red, translocation partner; green, activation by mutation (dominant oncogene); blue, inactivation by mutation (tumor suppressor gene)

Genes (28): ARB2A, ARID1A, AVEN, CEP120, DPP6, GINS4, GZF1, IDH2, JAK2, KCND2, LMAN2, MDFIC, MLLT3, MME, MPDZ, NFIB, RHEB, RORA, RYR3, SLC1A1, SMARCA2, SPATA6L, SPTAN1, TBCK, TCF12, TMCC1, WRN, ZBTB37
Column: mmc5.xls-Chromothripsis_fusion_genes_txt-Unnamed_11

Genes (26): CFAP299, CHD2, CLU, ETV6, EXT1, FAN1, FOCAD, GFRA2, JAK2, KCNV2, KDM4C, MCPH1, MET, MLLT3, NEK1, NFIB, PDE6A, PDLIM7, PML, PRKAG2, STK4, TPD52L3, TRIM69, TUSC3, USP3, ZNF608
Column: mmc5.xls-Chromothripsis_fusion_genes_txt-Unnamed_16; mmc5.xls-Chromothripsis_fusion_genes_txt-Unnamed_17

Paper: PMC3065307
